Paper: PMC11446011
Source: Rummagene, which extracts columns of genes from supplementary tables. Genes are given as human symbols even where the study used another organism, and not in the table's order.

Column: 12906_2024_Article_4637.nxml-Table_2-Targets
Genes (6): ARRB2, FURIN, PIK3CD, PNP, SPI1, SUCLG1
